Gene lists read by software from the paper's tables and supplementary files (Rummagene). Names were converted to human gene symbols, whatever the organism studied; row order is not kept.

Genes (252): TREX1, OGG1, GTF2H5, BMP2, AKR1C4, ERCC4, MSH2, SPO11, RBAK, CYP11A1, PNKP, MSH5, LIG4, GNRH2, XRCC5, AKR1C2, TDG, DCLRE1A, PTEN, CCNH, MNAT1, REV1, PCNA, XRCC4, FANCA, HUS1, UGT2A3, GDF2, PMS2, RAD51, UGT2A1, DDB2, TNFSF11, RAD51C, RAD54L, CDKN2C, RECQL5, FANCM, LIG1, RAD51D, POLH, GTF2H4, MPG, POLL, RECQL, RDM1, NEIL3, ERCC2, HSD3B1, NUDT1, RPS6, TNFRSF11A, RAD52, GC, MLH3, UGT2B7, SQSTM1, GHRL, GHR, CDKN1B, VEGFA, POLI, COL1A2, BRCA1, IGFBP3, FGF10, XAB2, SULT1E1, BMP6, TP73, TGFBR1, UGT2B10, NHEJ1, MMS19, RAD18, GDF15, IGFALS, FGFR2, UGT2B4, HSD17B2, ALKBH3, TP53RK, MDM2, LIG3, RAD23B, POLG, RAD23A, RPA2, APEX1, AKR1C3, DMC1, WRN, MAD2L2, ID2, CYP19A1, RPA3, GLI1, BMP4, RAD54B, GH1, LIPE, PARP3, SULT2B1, ERCC8, FANCC, RAD17, FGF8, FEN1, DCLRE1C, RAD9A, PRKDC, HSD17B1, FAAP24, RB1, MSH6, HSD11B1, CYP11B1, FGFR3, TDP1, PMP22, CYP1A2, XPC, TGFA, FRS3, IFNB1, RAD1, GTF2H3, SPP1, CHEK2, RPS19, VDR, HELQ, COL2A1, RECQL4, TSPAN31, ERCC3, SULT2A1, NFKB1, UGT2B28, EIF2AK2, CDKN2A, SRD5A2, XRCC6, POLQ, GNRH1, MAPK7, PMS1, CDKN1A, POLB, MRE11, UBE2N, CYP11B2, UGT1A8, FANCE, LHCGR, GNRHR, NFKB2, MUTYH, NEIL2, REV3L, NEIL1, PARP1, TP53, UBE2B, POLM, AKR1D1, MBD4, CCN2, RPA1, FANCF, HSD3B2, IGFBP6, ERCC5, HSD17B3, MLH1, UBE2V2, ERCC1, SHBG, MSH3, FOSL1, CYP1A1, ATM, E2F1, RPS24, IGF1, NOG, IGF2R, CDKN2D, EXO1, UGT2B17, DDB1, EME2, IGFBP5, UNG, RAD50, FGFRL1, MSH4, CDKN2B, DUT, MUS81, APTX, POLK, ESR1, ATR, COL1A1, BRIP1, POLD1, DCLRE1B, XRCC3, MGMT, IGFBP2, ESR2, FRS2, RPS6KB1, XRCC1, FANCL, SRD5A1, BRCA2, RRM2B, ERCC6, GTF2H1, PARP2, FGF2, GDF10, NBN, CHEK1, FANCG, RXRA, IGF2BP2, CDK7, POLN, XPA, XRCC2, EME1, GDF3, BMPR2, SMUG1, CYP3A7, CYP3A5, FANCD2, CYP17A1, AKR1C1, IGF1R, BLM, RXRB, NTHL1, POLE, BMPR1A, IGF2, FGFR1, FOS, PARP4
Column: 1471-2407-11-209-S1.XLSX-Table_S1-Unnamed_1
Caption: The characteristics of the study participants are shown in Table **1**  Additional file 1Table S1. SNPs from 255 candidate genes by functional pathway. This table shows the genes analyzed in each pathway, the number of SNPs in each gene, the P value for the most significant SNP in each gene, and the gene- and pathway-level P values  Click here for file

Genes (90): CDKN1B, TDG, CDKN2B, EIF2AK2, SRD5A2, DUT, MGMT, IGF1, POLM, GC, CCNH, MDM2, POLK, RPA3, EME2, CDKN2A, AKR1C3, HSD17B2, IGFBP2, PTEN, CYP19A1, MPG, ESR1, COL1A1, MBD4, SQSTM1, CYP11B2, GH1, HSD17B1, GDF2, NEIL2, TDP1, RPA1, PNKP, FANCM, TGFA, IGFBP5, GTF2H4, FGFR1, BMP6, RAD23B, BRCA1, IGFBP3, RAD54B, LIG3, XRCC3, IGF1R, MSH4, CCN2, GHRL, RPS24, LIG1, POLQ, TNFRSF11A, RPS6, VEGFA, ESR2, CYP11B1, LHCGR, FRS2, FOSL1, CYP17A1, FANCG, FGFR3, BRIP1, HSD17B3, FAAP24, XRCC5, APTX, BLM, COL1A2, MAD2L2, ERCC4, FGFR2, FANCL, NOG, POLL, ATM, IGF2R, FGF2, IGF2BP2, GNRH2, UGT1A8, PARP1, NEIL1, PARP2, RXRB, ERCC6, PARP4, CDKN2C
Column: 1471-2407-11-209-S2.XLSX-Table_S2-Unnamed_1
Caption: Of the 4836 SNPs, **2**  Additional file 2Table S2. Significant SNPs (P < 0.05) in each pathway associated with osteosarcoma before correction for multiple tests. This table lists the statistics (minor allele, MAF, OR, and P values) for each of the 241 SNPs significantly (P < 0.05) associated with osteosarcoma before correction for multiple tests by gene and pathway  Click here for file

Genes (8): FGFR3, GNRH2, MDM2, GH1, IGF1, MPG, FANCM, FGF2
Column: 1471-2407-11-209.nxml--Gene
Caption: Of the 4836 SNPs, **2**  Significant SNPs after Bonferroni correction by gene (Padj)FANCMMDM2MPGFGF2FGFR3GH1GNRH2IGF1

Paper: PMC3138419
